Gene lists read by software from the paper's tables and supplementary files (Rummagene). Names were converted to human gene symbols, whatever the organism studied; row order is not kept.

Genes (7): NCAM1, CD4, CD14, IL2, CD8A, CCR7, CD19
Column: mmc2.docx-0-Marker
Caption: Supplementary material 2

Paper: PMC5926543
